Paper: PMC5178091
Source: Rummagene, which extracts columns of genes from supplementary tables. Genes are given as human symbols even where the study used another organism, and not in the table's order.

Column: 40662_2016_Article_63.nxml--Gene
Caption: been implicated in AMD, and emerged genetically in candidate gene and then GWAS studies [**2**]  Lipoprotein genes associated with AMD incidence and prevalenceABCA1ABCA7APOECETPLIPCMMP9PLTPVTN
Genes (8): ABCA1, ABCA7, APOE, CETP, LIPC, MMP9, PLTP, VTN
